Paper: PMC13612805
Gene lists read by software from the paper's tables and supplementary files (Rummagene). Names were converted to human gene symbols, whatever the organism studied; row order is not kept.

Column: v1.xml-Table_1-Gene_Symbol
Genes (7): HK2, LDHA, PKM, SLC2A1, LDHB, PRKDC, RAD51
